Paper: PMC11805481
Source: Rummagene, which extracts columns of genes from supplementary tables. Genes are given as human symbols even where the study used another organism, and not in the table's order.

Column: cnm-49-27.nxml-TABLE_1-Final_Diagnosis
Genes (5): PALB2 PMS2 SDHB TP53 VHL
